Paper: PMC6121953
Gene lists read by software from the paper's tables and supplementary files (Rummagene). Names were converted to human gene symbols, whatever the organism studied; row order is not kept.

Column: ijms-19-02240.nxml--Accession
Caption: studied groups, ROC curves were calculated. Statistical results based on ELISA are presented in **Table 2**  ELISA data-based statistical results: p-values and AUC in discriminating: ovarian cancer (OC) vs. healthy controls (HC) + benign ovarian tumors (BOT), OC vs. HC, OC vs. BOT, BOT vs. HC. * CA125 and HE4 were only quantified in OC and BOT groups as standard hospital procedureAUCORM1SERPINA1APOC2APOC4CRPHPXSERPINA10TFALBSAA1CA125 *HE4 *
Genes (11): ALB, APOC2, APOC4, CRP, FGA, HPX, ORM1, SAA1, SERPINA1, SERPINA10, TF

Column: ijms-19-02240.nxml--Protein
Genes (10): ALB, APOC2, APOC4, CRP, HPX, ORM1, SAA1, SERPINA1, SERPINA10, TF
